Paper: PMC12820187
Gene lists read by software from the paper's tables and supplementary files (Rummagene). Names were converted to human gene symbols, whatever the organism studied; row order is not kept.

Column: 41598_2025_Article_34173.nxml-Table_1-Gene_name
Genes (5): IL10, NOD2, TLR5, TLR6, TLR9
